Paper: PMC7700266
Source: Rummagene, which extracts columns of genes from supplementary tables. Genes are given as human symbols even where the study used another organism, and not in the table's order.

Column: ijms-21-08826.nxml--Unnamed_0
Caption: hCNT2 known to build up the cell purinome, likely to modulate adenosine-related biological events. **Table 2**  RNA expression levels of different genes in DD vs. LD and gene expression Spearman rank correlations coefficients between A2AR and inflammatory, anti-inflammatory and fibrosis genesTNF↑=IL10TGFB1
Genes (10): ACTA2 COL3A1 CEBPB CD86 IL13RA2 CD209 COL1A1 COL1A2 MRC1 CD163
